Paper: PMC11008071
Gene lists read by software from the paper's tables and supplementary files (Rummagene). Names were converted to human gene symbols, whatever the organism studied; row order is not kept.

Column: 432_2024_5687_MOESM2_ESM.xlsx-Sheet_1-Gene_Symbol
Genes (114): SFTPD, OGFR, SDC1, HLA-DPA1, HDAC1, SFTPA1, MAP3K14, SEMA4A, CCR3, NCR3, HLA-DOA, NRP1, IKBKB, SEMA6C, TACR1, IFNAR2, CALCB, NAMPT, TEC, NFAT5, TNFSF11, VEGFA, HLA-DRB5, TNFRSF10C, IL3RA, LCN12, HLA-DMA, SLPI, HTR3C, IFNGR1, FYN, IL13RA1, RABEP2, FOS, SDC4, CALCRL, SOS1, HLA-DRA, PLXNA2, PLXND1, PIK3CG, NR2E3, PSMD4, PPARD, HLA-DRB1, PTGFR, MET, TNF, HLA-DOB, MSTN, CLDN4, ADAR, AVPR1B, SSTR1, CCL28, BRD8, VIPR2, TLR2, JAG2, DDX17, HLA-DQA2, IL4R, PGR, SPINK5, SHC1, LTA, FGF2, SCTR, CBL, ANGPTL5, PGRMC2, LTB, TGFBR2, LYN, PLXNA1, MASP2, RORC, HLA-DMB, EDN1, AKT1, LEFTY2, MAVS, GDF10, NFKBIZ, HLA-DPB1, AKT2, TXLNA, TCF7L2, CORT, HLA-DQA1, MUC4, CALCA, SEMA4C, NOD1, WFIKKN1, LTBP2, IL6R, LMBR1, AGER, CYSLTR2, NFKB1, IFNAR1, PRKCA, NR2C2, ADRB2, SFTPA2, CCL23, VDR, PAK6, OSMR, CCL14, HLA-DQB1, TNFRSF10B, APOBEC3F

Column: 432_2024_5687_MOESM3_ESM.xlsx-edges-node1
Genes (89): HLA-DMA, LYN, PIK3CG, ADRB2, CALCA, AGER, SEMA4A, HDAC1, SCTR, AVPR1B, SEMA4C, TNFRSF10C, HLA-DRA, SSTR1, CYP27B1, IL6R, IL3RA, SOS1, SFTPD, CBL, HLA-DPA1, FYN, MET, PLXNA2, MUC4, VIPR2, SDC4, NFKBIZ, HLA-DOA, NAMPT, SEMA6C, OSMR, MSTN, IKBKB, IFNGR1, LTA, TEC, HLA-DQB1, NFAT5, LTBP2, IFNAR2, TACR1, LTB, NOD1, SDC1, HLA-DMB, TLR2, HLA-DPB1, AKT1, PGR, PLXND1, JAG2, TGFBR2, CCR3, SFTPA2, MAVS, HLA-DQA1, HLA-DRB5, NCR3, PSMD4, CCL28, ANGPTL5, CALCRL, SHC1, PRKCA, TNFRSF10B, ADAR, IL13RA1, FGF2, RORC, AKT2, COL18A1, IL4R, HLA-DQA2, PLXNA1, IFNAR1, TNF, TNFSF11, SLPI, PPARD, NRP1, NFKB1, HLA-DRB1, WFIKKN1, FOS, CYSLTR2, EDN1, APOBEC3F, TXLNA

Column: 432_2024_5687_MOESM3_ESM.xlsx-edges-node2
Genes (89): MET, SOS1, HLA-DQB1, MAP3K14, NRP1, PGRMC2, CYP27B1, TNFSF11, HLA-DRA, LYN, CYSLTR2, VIPR2, PTGFR, PRKCA, TGFBR2, SEMA4A, EDN1, TNFRSF10B, TNFRSF10C, HLA-DMB, SDC1, PPARD, IL3RA, IL6R, LTA, CCR3, HDAC1, MASP2, CCL23, SLPI, SFTPA2, CORT, PSMD4, COL18A1, HLA-DMA, PLXNA2, PLXNA1, SFTPA1, HLA-DQA1, FOS, IFNGR1, NFKBIZ, PGR, WFIKKN1, IL4R, TACR1, LTB, TNF, LTBP2, PIK3CG, PLXND1, HLA-DOB, HLA-DRB5, HLA-DPB1, ADRB2, CALCA, FYN, HLA-DRB1, HLA-DQA2, CALCRL, AKT1, CLDN4, DDX17, SDC4, HLA-DPA1, IKBKB, CALCB, AKT2, SHC1, TLR2, IL13RA1, IFNAR1, NR2E3, MAVS, TCF7L2, IFNAR2, AVPR1B, NFKB1, PAK6, FGF2, CCL14, AGER, ADAR, NR2C2, NFAT5, SPINK5, RORC, SFTPD, SEMA6C

Column: 432_2024_5687_MOESM3_ESM.xlsx-nodes-node
Genes (106): IFNGR1, FGF2, IL4R, TNFRSF10B, PLXNA1, NCR3, OSMR, MAVS, SEMA4C, RORC, MAP3K14, PIK3CG, CCL23, SLPI, APOBEC3F, MASP2, PLXND1, VIPR2, TNF, MET, ANGPTL5, IL3RA, SOS1, NFKBIZ, LYN, SDC4, HLA-DQA2, SEMA6C, PGRMC2, SFTPA2, SDC1, WFIKKN1, TNFRSF10C, NFAT5, NFKB1, IFNAR2, CLDN4, HLA-DQB1, TCF7L2, PPARD, MSTN, FYN, IL13RA1, CCL14, NRP1, SSTR1, NR2C2, CCL28, PGR, HLA-DOA, FOS, IFNAR1, PTGFR, AGER, IL6R, NAMPT, CYSLTR2, SPINK5, CCR3, PAK6, SHC1, TACR1, HLA-DPA1, CBL, AKT2, IKBKB, AVPR1B, SFTPA1, HLA-DPB1, COL18A1, CYP27B1, PRKCA, CALCB, AKT1, HLA-DRB1, LTA, TNFSF11, CALCRL, HLA-DRB5, LTB, TEC, DDX17, NOD1, TXLNA, SFTPD, TLR2, HLA-DMB, SCTR, HLA-DQA1, JAG2, LTBP2, PSMD4, TGFBR2, ADRB2, HLA-DOB, HLA-DMA, HLA-DRA, CALCA, MUC4, EDN1, NR2E3, CORT, PLXNA2, ADAR, SEMA4A, HDAC1
